Paper: PMC11307410
Gene lists read by software from the paper's tables and supplementary files (Rummagene). Names were converted to human gene symbols, whatever the organism studied; row order is not kept.

Column: main.nxml-Table_2-P_value
Genes (36): ALB, BMP6, C3, CCL25, CD209, CD244, CHGA, CHST2, CNDP1, CST5, EPHA2, FAM3B, FGF19, FGFR1, FGG, FSTL3, GCG, GDF2, H3C1, INHBA, KIR3DL2, LTA4H, LUM, MED1, MFGE8, MMP2, NAMPT, NANOG, PDE11A, PPY, SERPINF1, TGM3, TIMP2, TLR2, TNFRSF1B, TNFSF9

Column: mmc1.xlsx-Table_S2-Unnamed_3
Genes (1219): A2M, ABL1, ABL2, ACAN, ACE2, ACP1, ACP5, ACVR1B, ACVRL1, ACY1, ADAM12, ADAM9, ADAMTS1, ADAMTS13, ADAMTS15, ADAMTS4, ADAMTS5, ADCYAP1, ADGRE2, ADGRG5, ADIPOQ, ADM, ADSL, AFM, AFP, AGER, AGR2, AGRP, AGT, AHSG, AIF1, AIMP1, AIP, AK1, AKR1A1, AKR7A2, AKT2, ALB, ALCAM, ALDOA, AMH, AMIGO2, AMN, ANG, ANGPT1, ANGPT2, ANGPT4, ANGPTL3, ANGPTL4, ANK2, ANP32B, ANXA1, ANXA2, ANXA5, ANXA6, APCS, APOA1, APOB, APOD, APOE, APOL1, APOM, APP, AREG, ARG1, ARID3A, ARPP19, ARSA, ARSB, ARTN, ASAH2, ASGR1, ATP5F1B, ATP5PO, AURKA, AURKB, AZU1, B2M, BAD, BCAM, BCAN, BCAR3, BCL2, BCL2A1, BCL2L1, BCL2L2, BCL6, BDNF, BGLAP, BGN, BID, BIRC3, BIRC5, BIRC7, BMP1, BMP10, BMP6, BMP7, BMPER, BMPR1A, BMPR2, BMX, BOC, BPI, BRF1, BSG, BST1, BTC, BTK, C1QBP, C1R, C2, C3, C5, C6, C7, C9, CA1, CA10, CA13, CA2, CA3, CA4, CA6, CA7, CA9, CADM1, CADM3, CALR, CAMK1, CAMK1D, CAMK2A, CAMK2B, CAMK2D, CAMKK1, CAPG, CASP10, CASP2, CASP3, CAST, CAT, CBX5, CCDC80, CCL1, CCL11, CCL13, CCL14, CCL15, CCL16, CCL17, CCL18, CCL19, CCL2, CCL20, CCL21, CCL22, CCL23, CCL24, CCL25, CCL26, CCL27, CCL28, CCL3, CCL3L1, CCL4L1, CCL5, CCL7, CCL8, CCN2, CCN4, CCN6, CCNB1, CD109, CD163, CD177, CD200, CD200R1, CD207, CD209, CD22, CD226, CD244, CD27, CD274, CD300C, CD33, CD36, CD38, CD4, CD40LG, CD47, CD48, CD55, CD59, CD5L, CD63, CD70, CD80, CD83, CD84, CD86, CD93, CDC37, CDC42BPB, CDH1, CDH12, CDH15, CDH2, CDH3, CDH5, CDH6, CDKN1B, CDNF, CDON, CEBPB, CFB, CFC1, CFD, CFH, CFHR5, CFI, CFL1, CFP, CHEK1, CHEK2, CHGA, CHI3L1, CHIT1, CHKB, CHL1, CHRDL1, CHST15, CHST2, CHST6, CKAP2, CKB, CKM, CLC, CLEC11A, CLEC1B, CLEC4M, CLEC7A, CLIC1, CLU, CMA1, CMPK1, CNDP1, CNDP2, CNTF, CNTFR, CNTN1, CNTN2, CNTN4, CNTN5, COL18A1, COL23A1, COL8A1, COLEC11, COLEC12, COMMD7, COTL1, CPB2, CPE, CPNE1, CRELD1, CRIPTO, CRISP3, CRK, CRLF2, CRP, CRTAM, CRYZL1, CSF1, CSF1R, CSF2, CSF3, CSF3R, CSK, CSNK2A1, CSRP3, CST1, CST2, CST3, CST4, CST5, CST6, CST7, CTF1, CTLA4, CTSA, CTSB, CTSC, CTSD, CTSE, CTSF, CTSG, CTSH, CTSS, CTSV, CTSZ, CX3CL1, CXCL1, CXCL10, CXCL11, CXCL12, CXCL13, CXCL16, CXCL5, CXCL6, CXCL8, CXCL9, CYCS, CYP3A4, DAPK2, DBNL, DCN, DCTN2, DCTPP1, DDC, DDR1, DDR2, DDX19B, DHH, DIABLO, DKK1, DKK3, DKK4, DKKL1, DLL1, DLL4, DNAJB1, DNAJC19, DPP7, DPT, DSC2, DSC3, DSCAM, DSG1, DUSP3, DYNLL1, DYNLRB1, DYRK3, ECE1, ECM1, EDA, EDA2R, EDAR, EEF1B2, EFEMP1, EFNA2, EFNA3, EFNA4, EFNA5, EFNB1, EFNB2, EFNB3, EGF, EGFR, EHMT2, EIF4A3, EIF4EBP2, EIF4G2, EIF4H, EIF5, EIF5A, ELANE, ENG, ENO1, ENO2, ENPP7, ENTPD1, ENTPD3, ENTPD5, EPB41, EPHA1, EPHA10, EPHA2, EPHA3, EPHA5, EPHB2, EPHB4, EPHB6, EPO, EPOR, EPS15L1, ERAP1, ERBB2, ERBB3, ERBB4, EREG, ERP29, ESAM, ESD, ESM1, ESR1, ETHE1, F10, F11, F2, F3, F5, F7, F9, FABP1, FABP3, FABP5, FAM107A, FAM107B, FAM3B, FAM3D, FAP, FAS, FASLG, FCAR, FCER2, FCGR1A, FCGR2A, FCGR2B, FCGR3B, FCN1, FCN2, FCN3, FCRL3, FER, FETUB, FGF1, FGF10, FGF12, FGF16, FGF17, FGF18, FGF19, FGF2, FGF20, FGF23, FGF4, FGF5, FGF6, FGF7, FGF8, FGF9, FGFR1, FGFR2, FGFR3, FGFR4, FGG, FGR, FLRT1, FLRT2, FLRT3, FLT3, FLT3LG, FLT4, FN1, FOLH1, FRZB, FST, FSTL1, FSTL3, FTCD, FUT3, FUT5, FYN, GAPDH, GAS1, GCG, GCKR, GDF11, GDF15, GDF2, GDF5, GDF9, GDI2, GDNF, GFAP, GFRA1, GFRA2, GFRA3, GH1, GHR, GHRL, GNLY, GNS, GOT1, GP1BA, GP6, GPC2, GPC3, GPC5, GPC6, GPD1, GPI, GPNMB, GPT, GRAP2, GRB2, GREM1, GRK2, GRN, GRP, GSN, GSTA3, GSTP1, GZMA, GZMB, GZMH, H1-2, H2AC25, H2AZ1, H2BC21, H3C1, HAAO, HAMP, HAPLN1, HAT1, HAVCR2, HBEGF, HCK, HDAC8, HDGFL2, HEMK2, HGF, HGFAC, HHLA2, HIBADH, HIF1A, HINT1, HIPK3, HJV, HK1, HK2, HMGB1, HMGCR, HMGN1, HMOX2, HNRNPA2B1, HNRNPAB, HNRNPK, HP, HPGD, HPX, HRG, HS6ST1, HSD17B1, HSD17B10, HSP90AB1, HSPA1A, HSPA8, HSPB1, HSPD1, HTRA2, IBSP, ICAM1, ICAM2, ICAM3, ICAM5, ICOS, ICOSLG, IDE, IDS, IDUA, IFNA10, IFNA2, IFNA7, IFNAR1, IFNB1, IFNG, IFNGR1, IFNGR2, IFNL1, IFNL2, IGF1, IGF1R, IGF2R, IGFBP1, IGFBP2, IGFBP3, IGFBP4, IGFBP5, IGFBP6, IGFBP7, IL10, IL10RA, IL10RB, IL11, IL12RB1, IL12RB2, IL13, IL13RA1, IL15RA, IL16, IL17A, IL17B, IL17D, IL17F, IL17RA, IL17RB, IL17RC, IL17RD, IL18BP, IL18R1, IL18RAP, IL19, IL1A, IL1B, IL1R1, IL1R2, IL1RAP, IL1RAPL2, IL1RN, IL2, IL20, IL20RA, IL22, IL22RA1, IL22RA2, IL23R, IL24, IL25, IL27RA, IL2RA, IL2RG, IL3, IL33R, IL34, IL36A, IL36B, IL36R, IL37, IL3RA, IL4, IL4R, IL5, IL5RA, IL6, IL6R, IL6ST, IL7, IL7R, IL9, IMPDH1, IMPDH2, ING1, INHBA, INS, INSR, IRF1, ISG15, ISLR2, ITIH4, JAG1, JAG2, JAK2, JAM2, JAM3, JAML, JUN, KAT6A, KDR, KEAP1, KIF23, KIR2DL4, KIR3DL2, KIR3DS1, KIRREL3, KIT, KLK11, KLK12, KLK13, KLK14, KLK3, KLK4, KLK5, KLK6, KLK7, KLK8, KLKB1, KLRF1, KLRK1, KNG1, KPNA2, KPNB1, KRAS, KREMEN2, KRT18, KYNU, L1CAM, LAG3, LAYN, LBP, LCK, LCMT1, LCN2, LCORL, LDHB, LDLR, LEP, LEPR, LGALS2, LGALS3, LGALS3BP, LGALS4, LGALS7, LGALS8, LGALS9, LGMN, LIFR, LILRB1, LILRB2, LIN7B, LMAN2, LMNB1, LPO, LRIG3, LRP1, LRP1B, LRP8, LRPAP1, LRRK2, LRRTM1, LRRTM3, LSAMP, LTA, LTA4H, LTBP4, LTBR, LTF, LUM, LY86, LY9, LYN, LYPD3, LYVE1, LYZ, MAP2K1, MAP2K2, MAP2K3, MAP2K4, MAPK1, MAPK11, MAPK12, MAPK13, MAPK14, MAPK3, MAPK8, MAPK9, MAPKAPK2, MAPKAPK3, MAPKAPK5, MAPT, MASP1, MATK, MATN2, MATN3, MB, MBD4, MBL2, MCL1, MDH1, MDK, MDM2, MED1, MEPE, MET, METAP1, METAP2, MFGE8, MFRP, MIA, MICA, MICB, MIF, MMEL1, MMP1, MMP10, MMP12, MMP13, MMP14, MMP16, MMP17, MMP2, MMP3, MMP7, MMP8, MMP9, MPL, MPO, MRC1, MRC2, MSLN, MSN, MSR1, MST1, MST1R, MSTN, MUC1, MYBPC1, MYC, NAAA, NACA, NAGK, NAMPT, NANOG, NAPA, NBL1, NCAM1, NCK1, NCR1, NCR2, NCR3, NEGR1, NGF, NID1, NID2, NLGN4X, NME1, NME2, NMT1, NOG, NOTCH1, NOTCH2, NOTCH3, NPPA, NPPB, NR1D1, NR3C1, NRCAM, NRG1, NRG4, NRP1, NRXN1, NRXN3, NSFL1C, NTF3, NTF4, NTN1, NTN4, NTRK1, NTRK2, NTRK3, NUDCD3, NXPH1, OAS1, OCIAD1, OLFM4, OLR1, OMD, OPCML, OSM, P4HB, PA2G4, PAFAH1B2, PAK3, PAK5, PAK6, PAPPA, PARK7, PCNA, PCSK7, PCSK9, PDCD1LG2, PDE11A, PDE1A, PDE2A, PDE3A, PDE4D, PDE5A, PDE7A, PDE9A, PDGFA, PDGFB, PDGFC, PDGFRA, PDGFRB, PDIA3, PDK1, PDPK1, PDXK, PDXP, PEBP1, PECAM1, PES1, PEX5, PF4, PFDN5, PGAM1, PGD, PGF, PGK1, PGLYRP1, PGM1, PI3, PIANP, PIAS4, PIGR, PIK3CG, PIM1, PKM, PLA2G10, PLA2G1B, PLA2G2A, PLA2G2E, PLA2G5, PLA2G7, PLAT, PLAU, PLAUR, PLCG1, PLG, PLK1, PLXNB2, PLXNC1, POMC, PON1, POR, POSTN, PPA1, PPBP, PPIA, PPIB, PPID, PPIE, PPIF, PPP3R1, PPY, PRDX1, PRDX5, PRDX6, PRKACA, PRKCA, PRKCB, PRKCD, PRKCG, PRKCI, PRKCQ, PRKCZ, PRL, PRLR, PROC, PROK1, PROS1, PRSS1, PRSS2, PRSS22, PRSS27, PRSS3, PRTN3, PSMA1, PSMA2, PSMA6, PSMD7, PSME1, PSME3, PSPN, PTEN, PTGS2, PTH, PTHLH, PTK2, PTK6, PTN, PTPN1, PTPN11, PTPN2, PTPN6, PYY, RAC1, RAC3, RAD51, RAN, RARRES2, RASA1, RB1, RBM39, RBP4, REG1A, REG4, RELT, REN, RET, RETN, RGMA, RGMB, RNASEH1, RNF43, ROBO2, ROBO3, ROR1, RPS27A, RPS3, RPS3A, RPS6KA3, RPS6KA5, RPS7, RPSA, RSPO2, RSPO3, RSPO4, RTN4R, RXFP1, S100A12, S100A4, S100A6, S100A7, S100A9, SAA1, SBDS, SCARB2, SCARF1, SCARF2, SCGB2A1, SCT, SECTM1, SELE, SELL, SELP, SEMA3A, SEMA3E, SEMA5A, SEMA6A, SEMA6B, SERPINA1, SERPINA10, SERPINA3, SERPINA4, SERPINA5, SERPINA6, SERPINA7, SERPINC1, SERPIND1, SERPINE1, SERPINE2, SERPINF1, SERPINF2, SERPING1, SET, SEZ6L2, SFN, SFRP1, SFTPD, SGTA, SH2D1A, SHBG, SHC1, SHH, SIGLEC1, SIGLEC14, SIGLEC6, SIGLEC7, SIGLEC9, SIRPA, SIRT2, SKP1, SLAMF6, SLAMF7, SLC25A18, SLITRK1, SLITRK5, SLPI, SMAD2, SMAD3, SMOC1, SMPDL3A, SNAP25, SNCA, SNRPF, SNX4, SOD1, SOD2, SOD3, SORCS2, SOST, SPARC, SPARCL1, SPHK1, SPHK2, SPINT1, SPINT2, SPOCK1, SPOCK2, SPON1, SPP1, SPTAN1, SRC, SSRP1, SST, STAB2, STAT1, STAT3, STAT6, STC1, STIP1, STK16, STK17B, STUB1, STX1A, SUMO3, SYNCRIP, TACSTD2, TAGLN2, TBK1, TBP, TEC, TEK, TF, TFF1, TFF2, TFF3, TFPI, TG, TGFB1, TGFB2, TGFB3, TGFBI, TGFBR2, TGFBR3, TGM3, THBS1, THBS2, THBS4, THPO, TIE1, TIMP1, TIMP2, TIMP3, TK1, TKT, TLR2, TLR4, TMPRSS15, TNC, TNF, TNFAIP6, TNFRSF10A, TNFRSF10B, TNFRSF10D, TNFRSF11A, TNFRSF11B, TNFRSF12A, TNFRSF13B, TNFRSF13C, TNFRSF14, TNFRSF17, TNFRSF18, TNFRSF19, TNFRSF1A, TNFRSF1B, TNFRSF21, TNFRSF4, TNFRSF6B, TNFRSF8, TNFRSF9, TNFSF11, TNFSF12, TNFSF13B, TNFSF14, TNFSF15, TNFSF18, TNFSF4, TNFSF8, TNFSF9, TNNI2, TNNI3, TNNT2, TOP1, TP53, TPI1, TPM1, TPM2, TPM4, TPO, TPSB2, TPSG1, TPT1, TSLP, TXNDC12, TYK2, TYMS, TYRO3, UBB, UBC, UBE2G2, UBE2I, UBE2L3, UBE2N, UCHL1, UFC1, UFM1, ULBP1, ULBP2, ULBP3, UNC5C, UNC5D, USP25, VAV1, VCAM1, VEGFA, VEGFC, VEGFD, VIP, VSIR, VTA1, VTN, VWF, WFIKKN1, WFIKKN2, WIF1, WNK3, WNT7A, XCL1, XPNPEP1, XRCC6, YES1, YWHAB, YWHAE, YWHAQ, YWHAZ, ZAP70, ZNRF3
